Paper: PMC9297641 (part 76 of 92)
Source: Rummagene, which extracts columns of genes from supplementary tables. Genes are given as human symbols even where the study used another organism, and not in the table's order.

Column: 12920_2022_1306_MOESM3_ESM.xlsx-GO_gene_sets_used_in_the_GSEA-Unnamed_254
Caption: Additional file 3. GO and KEGG gene sets used in the GSEA
Genes (411): AP3D1, CCL7, PROS1, PARP9, HRAS, CAPG, CCR2, DMXL2, KCNE1, NTRK1, PPP2R5D, SERAC1, TFEB, BAG3, RALA, C5, TSEN34, SULF2, MYCN, DCHS1, SCO2, RPS15, B4GALT4, PICALM, DRG1, RAN, PDCD2, ATXN2, NUP93, PPM1D, OR10G7, RASA1, PLEKHA1, PKN2, GTF2E2, FLI1, RGN, TNF, RPL26, S100A8, MAPK3, DDX49, MTMR2, NDE1, STK11, AVPR1A, CD34, DACT1, SCARB1, WNT1, PRKCD, TNFAIP3, BAK1, HADHB, B2M, TLE2, CHEK2, PHF6, CBFB, GNB1L, LFNG, PORCN, ITGB1BP1, EP400, ITSN2, TBCD, FANCG, SNX6, HSPB3, SLC39A13, NRP1, PLEKHA4, ACTB, ACSM3, TMF1, SYNJ1, RAC1, PDK3, CACNA1H, WDR19, TSEN2, ATP1B3, ZFYVE26, PSMD1, SARS2, ETFA, XBP1, STAT1, PTGER4, EHMT1, MDH2, CAV1, CSNK2A1, TRAPPC4, RNGTT, AXIN1, TPR, SNRPF, IL17RC, IKBKG, CCNK, RNASEH2A, PTK6, CAT, TRAF3, GYG1, AFF4, PRKRIP1, SLC2A1, PRDM15, SLC25A22, CD9, SAMHD1, EPS8L1, MOCOS, RPA2, VPS35, FXYD1, NRCAM, PPP1R2, BCAT2, POLR1D, RBM20, TESK1, SYK, WNT2, PKHD1, TP53, GEMIN7, SLC4A2, TCF7L2, PROK2, DIP2B, TASP1, AGXT, MAP2K2, VAPA, ZDHHC12, TWIST1, PTPN1, HOOK1, BMP5, BCL10, EPB41L1, AP3B2, SLC34A3, CBX8, PCCB, TMEM38B, BUB1, SGTA, SMPD3, HBA2, PIGX, PTPRA, OGFOD1, SIPA1, WNT11, PGAP1, COL11A2, FBN3, PPT1, FARS2, RIPK1, ALKBH4, ZMPSTE24, FOXP3, SLC12A5, PTN, CEP192, FANCL, PSEN1, RRM2B, PSMA1, DCX, ZNF148, ARID1B, PSMB2, HERC1, VIM, ITGA10, INA, RB1, CD80, NRIP1, CNOT3, TRPV4, KCNK9, TNNI3, PRKG1, MYO9A, SLC39A10, ZNF462, SHH, ZNF185, CLTC, SEMA4A, PRKCI, PRKCE, CREB3L1, TK2, DMPK, IKBKE, TBC1D14, ISCU, KCNK16, PKD1, PPP3CB, COQ2, TAF1, OR5AU1, MAP1B, CTNNBIP1, PAK1, PFN1, LARP6, MID1IP1, EEF1A2, KIF2B, WDR75, NR1H4, MRRF, POMC, PSMA6, SOCS2, IL17D, VAMP8, GLB1, ZSWIM6, PHB1, PTK7, PNPLA8, ZFP91, SEC24C, CALM2, BCAR3, RPS27, IL2RA, ECHDC3, RUNX1, PCDHA4, RAF1, UROD, TEAD4, HIF1AN, ATXN10, MKKS, ALG13, NLN, SRP54, SNRPB, FLNA, KIF15, BAIAP3, EPB41L5, GTPBP3, NUP155, ASCC1, BRCA2, PIGW, NLGN3, NDUFS3, PRKCA, ENTPD1, ALG14, YWHAH, TNMD, ZBTB7A, CHD4, CAPN3, NFIX, DGKE, VEGFA, PDE2A, DGAT2, PLOD3, RAB5B, ZBTB7B, NAGPA, STAR, GPR68, PTPN22, HLA-DRA, SLC1A5, CD47, PRSS12, ENPP3, TRMT5, YY1, HYAL2, TTC23, USP8, TSC1, SLC10A7, CD44, RUNX2, MYH3, NT5DC2, CDK5, PIGT, FANCF, PRKCH, DDHD2, ARHGEF10L, BCKDHA, SYNJ2BP, AIM2, SLC1A4, REEP6, PIK3CB, SEMA3E, TFRC, TNFSF10, STAG3, SNX1, BSN, SEH1L, WNT3, TALDO1, STAC3, SLC38A2, CBL, TRIB3, NIPBL, PDHB, NDFIP1, ERLIN2, CYFIP2, PTCH2, TFAP2A, KIF14, DNAI2, TRRAP, EXT2, SDC1, DYNC2H1, SPP1, HK1, PIGN, PAFAH1B2, EIF2AK2, CSF1R, RAB11A, FBXL17, PCYT1A, RPS17, OTX2, STAT5B, PSAP, PEX16, MIB1, SNCA, AGTRAP, NAV3, EIF4ENIF1, CYBA, MRPL51, UBA52, DDX6, GCH1, REST, PLCH2, BTK, PEX13, SH2D4A, ALAS2, TCF4, HUWE1, HBG2, MYOT, PLEKHN1, PLCB4, BMP2, UCN, RILP, STOX2, PTGFRN, AKR1C3, HLA-DPB1, DDR1, CPAP, FBXW7, SH3PXD2B, N4BP1, CD74, PPARA, SFRP2, MAPK9, LEPR, CD59, PDGFB, TINF2, IL17RD, TLK2, EGFR, SKI, COL11A1, DCTN4, PIK3R2, BDNF, SOCS1, RPL35, GANAB, ATP6V1G2, SLC30A5, RPS6KA3, TRIP13, JMJD1C, BAZ1B, PRLR, TLR4

Column: 12920_2022_1306_MOESM3_ESM.xlsx-GO_gene_sets_used_in_the_GSEA-Unnamed_255
Caption: Additional file 3. GO and KEGG gene sets used in the GSEA
Genes (407): FANCL, UTP15, REEP6, NEDD9, RNF40, CDCA8, DTNBP1, NUF2, ME1, PSMD2, BSCL2, CRLF1, DERA, OPA1, TBK1, TRPV4, MTA3, RPS15A, MLYCD, RAD54L, PIGY, SDHC, PTN, KIF14, IFT74, P2RY12, ARHGEF10, ROCK1, NEUROD2, GTF2H5, PTPN6, MRPL30, MCFD2, DLX4, ATRN, BRAP, ARHGEF2, STAT1, RIF1, RALB, MAP2K2, PROC, PRKCE, SEMA4G, ANXA9, SNAP29, MTM1, IL1RAPL1, MYCN, SREBF1, SPTLC1, PDGFRB, AK3, ACE2, PTPN1, BMP6, ADIPOQ, WNT3, RTN4R, PPP1R9A, RUNX3, RBM8A, TALDO1, AHR, SLC1A7, MBTPS2, CAMK2N1, PKD2, NPC1, PTX3, SLC16A2, SMARCA4, SON, RTN4, TNXB, SRC, PRNP, KIAA0753, DNAJB13, LRP8, LPIN2, TGFB1, ODF2L, GEMIN6, PSEN2, PINK1, ZFX, PSMA2, FIGNL1, BTRC, SUPV3L1, RAF1, AVPR1A, RAB4A, CPSF3, AVPI1, RIN2, FANCA, OR8A1, USP18, CDK5R1, TBXA2R, DERL3, USH2A, BRCA2, PSEN1, SCD, TSPAN7, DCXR, QRSL1, KLHL1, CNOT8, BLZF1, VPS18, HSP90B1, GPR68, REEP4, XBP1, RELN, NTRK2, NEU1, KALRN, SNIP1, WFS1, BCOR, RPL15, IL18RAP, HAP1, GATA1, FNBP1L, DUSP21, AXL, PIK3CA, PTK7, ALDOB, PRDX2, EBP, MSH2, BUB1B, CAV3, PEX13, ABHD5, MRAP, WNT16, RUNX1, CDC23, RPA3, TMEM106B, ATG4C, SLC29A3, TBCD, PUM1, PPP3CA, FSCN1, PLCD1, USH1G, STAC3, FXYD3, PABPN1, C1QB, CD34, AGTPBP1, S100A9, PPP2R2D, ATRX, MEIS2, PGAP1, PRKCQ, GATAD2B, RFWD3, DNAJC1, INSR, EEA1, ALG13, CDKN1C, RPS18, NEK9, CLPP, NEK11, NDRG4, PLXNA3, NPHP4, PDK4, WNK3, TCL1B, RPS26, CHD8, MAP2K5, ANXA8L1, TP53BP1, ALAS2, PDXK, CAMK4, FADD, IL21, KLHL7, HDAC8, PDK1, BTK, SLC39A4, CXCR4, FBN2, ROCK2, VPS11, PHF6, CAPZA1, UTRN, CUL7, NCOA4, TNNT1, SYNJ2, CDC6, DHX37, ABHD12, NLGN4X, CXXC5, MYO9A, HEG1, YY1AP1, SDHD, NOS1, RERE, ZP3, RANBP1, ACOX1, CD81, RAB11A, PIK3CD, PPP1R3A, DHDDS, OR7G2, PAK2, SGCB, TSC1, GKAP1, KLHL9, SDC2, IMPACT, BAX, DHX38, NFKBIZ, SLC4A11, SLC12A5, OTX2, CANT1, RYR1, CYP26C1, ABCC9, VIL1, ALG14, ERCC2, TWIST1, NSFL1C, ARID2, ALG2, NEK10, TRIM11, CHMP4C, COL9A3, TAOK1, PBK, DMXL2, ARX, PIAS2, SLC6A4, B4GALT3, PPARD, TRADD, BCKDHB, TRAPPC4, BMP2K, DCP1A, TLE3, VPS13B, ITCH, SKIL, LATS1, SLC4A5, PIAS4, ATP6V0A1, PTPRF, PRKCA, PTPN22, CCL8, RABEP1, COL12A1, TRPM4, ARID1A, PIK3R1, SEMA3B, IL12A, SKI, ADAM9, NLRP3, BOLA3, SLC26A6, SSH1, ANKRD11, FGF3, TIMM8A, PRKDC, MEF2C, PSMA7, SDHB, CLDN19, SLC37A4, SLC1A5, TOMM40L, CD55, PHKG2, RAB18, PRLR, BNIP3L, RTTN, GTSE1, MRPS25, TEK, PANK1, PLA2G4A, CD86, CYP19A1, CD48, PLOD1, SLC3A2, ERCC3, RPL10, RAC1, HDAC4, IL21R, STAT6, DNAJB6, ING3, MYH3, PEX11B, CDC42, CAV1, RNF31, PDE4B, PTEN, WNT7A, TBXAS1, TGFBR1, MOCOS, ATAD1, MORF4L2, UVRAG, RPS3, S100A10, EOMES, COL11A2, SNRPG, RDX, CA8, TPM1, ABCB11, SH3PXD2B, CD247, S100A14, MERTK, HINT1, CBL, BECN1, PSMB3, MCOLN1, EP300, GAL, NAV1, NDEL1, ROM1, IFIH1, FKRP, BMP2, SATB2, PSAP, TCF20, MCEE, CCDC28B, FGF23, RAB13, RAC3, TRAF5, PSMF1, NRXN2, IER3IP1, ACTN1, ABCA3, HMGA2, FBXW4, BCL2, TAL1, MBTD1, CPT2, CACNA1A, PCDHA2, FLI1, ZNF81, ENTPD7, STK11, ATP6V0B, HLA-DRB1, WNK1, HBG1, TRH, DGKD, KLF4, CCR6, AP3D1

Column: 12920_2022_1306_MOESM3_ESM.xlsx-GO_gene_sets_used_in_the_GSEA-Unnamed_256
Caption: Additional file 3. GO and KEGG gene sets used in the GSEA
Genes (401): TNNT2, ME2, RAB27A, TRH, MAP2K2, SLC16A2, NCOA1, TIAM1, MED12, GTF2IRD1, ACP1, FOXH1, CFLAR, FANCL, ZFYVE26, SMARCE1, ANXA9, PPM1F, TNFSF18, DRC2, TFR2, GALNT2, ATP6AP1, KLC4, TRIM7, CSNK2B, RNASET2, FZD6, MYLK, TRPV4, NODAL, VPS13D, MKS1, TSC1, TOMM40L, PUM1, SLC2A1, PPARG, SGCG, SRD5A1, ETFA, HYAL2, IL33, ELOVL1, TERT, B4GALT2, WFS1, EXOC6, MAK, TRAF6, SLC8A1, RPS19, RTTN, ZC3H11A, VAV1, MVK, PPP3CA, PCK2, TRIO, MDM4, PIGL, MYOT, KLRC4, ZNF35, BCR, CCL13, PKHD1, CD36, HELLS, CDC16, LMOD3, DNAJC6, NDFIP1, WNK3, TREM2, CACNA1B, SCN3A, AZI2, MMP21, SPHK2, ADIPOR2, HDAC4, CASQ1, SLC13A5, ARHGAP26, ELMO2, NTSR1, BAZ1B, RAN, SCYL2, ARSG, STAT2, ABHD1, CCBE1, PORCN, EPS8L3, IER3IP1, IL27RA, TAOK2, RUFY2, SORL1, SUCLA2, SETBP1, RPL23, TGIF1, PPARA, CITED2, NDEL1, NOG, SLC9A1, ADNP, LAPTM5, CDH2, VPS53, ARHGEF1, CASP10, TERF2IP, CAV1, ACADVL, RELA, JAM2, CALCR, SMO, NLGN2, ALKBH1, RSPO2, PDGFB, MAD1L1, NOL10, RPS16, SYK, PSMD7, RPL27, TWIST1, MIDN, CDH23, SNAP25, CHD8, FXYD2, PEF1, PTPN11, ACTN2, RPS3, PAK3, LAMA2, NUMB, CUL7, SAMSN1, RUNX3, NF1, PLOD3, HEG1, PLCG1, SYNGR1, CUL4B, CAV2, CALR, NMT2, CXXC4, BST2, MRPL27, MMP23B, SMARCA4, EPS15L1, USP8, EP300, PHF6, F11R, ETFB, KLHL15, PLEKHA4, SDAD1, DHX30, PTN, TFAP2A, SRGN, PROK2, BBS12, RAP1A, PRKG1, CHD7, KBTBD6, KLF5, SNRPN, CDC25A, OVOL2, RHEB, TMEM88, DZIP1L, PYCR1, HNF4A, RENBP, DACT1, PTK2, CBLB, PIK3R3, GNE, PRKCH, RAB5A, POMT2, NDP, BMF, VCP, CTR9, WNT7A, RFC2, PKP2, TCOF1, BAD, ACTG2, ALOXE3, GMNN, SLC30A9, PDK2, SYNE1, SDK2, YWHAE, VANGL2, PCDH12, RYR2, HCN4, TAF4B, QNG1, SYT8, VDAC1, PSMA3, ANAPC1, RNF13, NAB2, TYMS, PTPRM, PDGFRB, PTPN1, PSEN1, CA2, RANGAP1, CBFA2T3, MAPRE2, WNK1, DNAH7, OR4K2, CRTAM, VPS33A, NCKIPSD, CXCL12, GATAD2B, YWHAB, TOR1A, PTEN, PLA2G4C, MMP14, GJB1, LARP6, PIK3CB, TMEM100, PLN, EP400, RGS4, CRIPT, SLC4A1, PRKCD, SFRP1, EXOSC5, YES1, CLCNKB, SCARB1, TOR3A, PTGS2, USP10, PDYN, PMS1, FANCC, EOMES, NXN, SMPD1, KIAA0586, PIAS4, CD79A, KIAA0319, DYNC1H1, PPP1R3D, SEMA4C, OGT, TGFBR2, ENPP1, WASL, NTNG2, HMGA2, NEFM, PRKCZ, RRAS2, TBCD, PARS2, FANCA, TNFRSF1B, LBR, CBFB, BCOR, ERCC6, PRKDC, BAX, PSMB1, WNT7B, OPA1, WDR48, HDAC11, BUB1B, S100A10, INTS1, PPP1R9A, MIB1, CDK10, SNX4, CCL19, NUP107, SIGIRR, CDC6, TAF2, C5, SLIT2, FPGT, MCCC2, PRKCQ, SIPA1L2, PINK1, FSCN1, CDT1, FOXJ2, TPCN1, TRIM8, ALLC, DYNLL1, BMP2, MATR3, ATP2B4, TSC2, PLOD1, TSPAN7, PRKAA1, SON, SQSTM1, RPL31, SLC25A1, SLC1A7, GK, TOE1, SLC45A4, OR7G3, GATA4, SART1, TM2D1, DOT1L, TLE4, KIF14, PROS1, WWOX, ANKRD55, MAPK8, ZCCHC8, IFT52, EBP, MTFMT, SPTA1, PRNP, DIABLO, SDHC, HSPB1, PDSS1, LMAN2L, DKC1, GEMIN7, LRRC8C, DES, PDE4D, IRF5, SPHK1, ATP7A, PLAGL1, PRPF31, HCN3, LFNG, PDPR, PIK3CG, RPL35A, NUP188, GOLGA7, TSG101, CASP3, PIK3CA, FOSL1, TOMM22, TNRC6C, CAPZA2, XRCC2, IKBKE, DGKZ, NCAPG2, PTPRC, RIPK2, GNPAT, SMAD4

Column: 12920_2022_1306_MOESM3_ESM.xlsx-GO_gene_sets_used_in_the_GSEA-Unnamed_257
Caption: Additional file 3. GO and KEGG gene sets used in the GSEA
Genes (402): PRPF4, RNF10, SEMA7A, TRIO, PSD2, NOG, MGST1, FLI1, CPNE5, BMP6, DMAP1, CD38, IRAK4, NOX4, MCFD2, NIPBL, DACT1, TIAM1, PHOX2B, SCYL2, CHRNA9, RIT1, PQBP1, ZFYVE26, BBS4, RPS27A, PHIP, PLEK, RIPK1, NEFH, PSMA1, PLCG2, SMO, SEMA4C, DDX55, WDR35, BAZ1B, HLA-B, NADK, DYNC2LI1, SMARCE1, FBLN5, IMPACT, ERRFI1, TRIM21, PIK3CD, DOCK6, MYO9A, OR11L1, MTMR2, CTBP1, RNPC3, FADD, PAX8, XRCC5, BRIP1, DCHS1, METTL3, TLK2, PCBD1, TP53RK, GBF1, DERL3, POM121, PPP2R5B, SPTAN1, DOCK10, USP28, TP53, SHH, TLR4, PRKCZ, PPARD, RCC2, NEIL1, PSAT1, A4GNT, KLK7, MAP1B, TIMM8A, CDCA7, GNS, POU4F1, SLC8A2, MAP7, DNAJC6, PSMB2, SFTPD, MYH11, ENPP2, MSTO1, SLC13A5, SLC9A1, MAP3K7, CD247, CBR4, NHERF1, AVP, PPP3CA, CXCL16, EPC1, ENPP3, CBS, EBF3, SOD2, VPS13B, CDKN1C, ENTPD1, PRKCI, RAB3A, UBIAD1, MYH3, CYBA, GPSM3, MKKS, CHD7, OR4K13, BGN, RPS3, TMEM98, NLGN4X, TRIP4, PSAP, CCDC8, GRAMD1C, FZD5, FKBP6, LMNB1, PPP2R5D, HYAL2, CACNA1D, SATB2, DOCK8, UBE2L3, RDX, BLTP1, PLXND1, SLC35C1, MED12, BRSK2, SERPINE1, RELB, BTRC, PCSK7, FANCG, WNT11, CDK5R1, PTPN22, PORCN, SDC1, FAT4, UQCRB, PPP2CA, FLNA, PRKCE, RNF4, SOCS1, C9orf72, CCL14, REEP6, PRNP, RANBP1, CCNF, MCM4, RELA, YWHAH, UBQLN2, OXSR1, SAXO6, FCGR2A, BCAT2, GATA2, MAGED1, OPRK1, PTK2, ACOT1, PDGFRA, RSPO2, SETDB2, PCCA, VAMP8, LIPF, IFT52, SLC2A3, ACTN1, PSMA4, CALCOCO1, PRPH, RPL23, TOMM40L, BCL6, CCDC40, KLHL24, PRPF31, RAB27B, GEMIN6, FXYD7, ONECUT2, RUNX1, CDC25A, CD59, ALG14, CASP8, PDK3, CD28, JPH4, PLEKHA1, ITCH, TBK1, VCAM1, TCF4, PTRH2, PPP1R9B, EPB41L5, RAB1B, HDAC4, OCRL, PPHLN1, FGFR3, KCND3, IL10, SLC30A2, PENK, SLC2A1, PHF14, RPL14, STAT5B, DKC1, CAMK1, ANXA9, TRPV5, VEGFA, SMARCD2, SCO2, GFI1B, FANCE, SORD, MRPS22, STAT3, CACNA1B, TGFBR3, RNF170, OTUD6B, MBTPS1, ABCB6, RPS17, KIF11, ARHGAP18, WNK1, ATRX, NDEL1, ADAM17, MATR3, NEFL, NTN1, NRAS, RAB5B, CHRNA7, SGSH, LMOD3, GATA1, SNTB1, SLC24A3, PSMB4, XYLT1, TGFB1, CD19, EIF2B5, APOBEC3G, LFNG, NDE1, SART1, PTPN2, BBS2, CDKN1B, ASAH2, TNNT3, BCORL1, CDH1, IQGAP1, MGAT2, PTPRO, FCHSD1, RDH5, RET, CLIP1, ARX, PFKFB2, SASH1, USP8, COG4, MYOZ1, GM2A, PLCG1, SET, RPS20, TRIP12, RNPEPL1, NPEPPS, RELN, HYLS1, TBC1D24, MYL2, MMRN2, PLA2G4A, VPS4B, BCL2, BSCL2, SON, C1QC, ADIPOQ, CDKL5, SLC25A12, XPO4, RASA1, STIL, TNFSF15, GNE, DGKE, NKD1, DNAJC19, SLC12A8, WNT7A, PAX1, NUP107, ATP7A, AFF4, CAPZB, BANP, AACS, SPAG1, ZBTB7A, TERF1, PTGER4, TFAP4, SREBF1, CUBN, TOR1A, NEU1, CKAP5, SIM1, PAX2, SYNE2, TMEM38B, MRPL35, GP6, TCP1, SUCLG2, UCN, PEX11A, HMGA2, PHF6, SFRP2, FOXE3, CNTNAP2, RPS6KA3, ITGB4, MFN2, TTR, FKBP14, PREX1, BAX, ZNF335, CORO7, MAPK1, GRAMD1A, MAPK7, AP1S2, IRS2, RTTN, TWIST1, COIL, BNIP2, ATM, STYK1, ZBTB16, LZTR1, CDC16, CRX, GNRH1, PSPH, SCPEP1, ZAP70, ARRDC3, CALM3, TRPC6, CDC6, PIK3R1, POLD1, VNN1, TSC1, BMP5, HK1, PPM1F, PPP5C, DDC, MOSPD3, MNS1, ARID1B, CRYL1, CASP4, HNF4A

Column: 12920_2022_1306_MOESM3_ESM.xlsx-GO_gene_sets_used_in_the_GSEA-Unnamed_258
Caption: Additional file 3. GO and KEGG gene sets used in the GSEA
Genes (405): PROC, SLC5A6, YIF1B, SNTB2, AGGF1, SDHA, CASP9, SMG7, BCS1L, RBM8A, CCL19, PLXND1, PIGO, CAV1, MERTK, VIL1, ACTB, SMURF1, SEH1L, NKX2-6, NAGS, DKC1, PSEN1, SNAP25, PDGFRA, TSPAN7, BCL6, MED12, EDNRB, BRCA1, SHOC2, YWHAH, WT1, RARB, SPTB, PRKCZ, CDCA4, SHC1, PPP2CA, CLEC7A, MGST2, CD44, SH3PXD2B, IMPACT, DENND1A, KLHL1, RREB1, TEP1, SHMT2, DCTN1, DYNLL1, NUP93, CDH26, PLCG1, ADNP, SMARCA4, TUBA8, FLI1, UNC13D, POLD2, NR2F2, MRPS17, BAG4, NUP107, BAZ1B, VHL, GTPBP3, CDKN1C, OPRM1, ABCG8, AKR1C3, POLR1D, NRP1, EXOC1, NOX3, PICK1, SFPQ, RAI1, TRPV4, RIPK2, PINK1, PTPRS, VEGFA, LSS, SLC45A3, TNFSF4, SLC12A5, COL12A1, FXYD6, GTF2I, SH2B1, CALCOCO1, PTRH2, MAPK8IP1, RAB11B, EIF2B2, PARP9, CTSK, PRKDC, CDK10, PRC1, EVC2, RPE, RNF34, DNAI2, IGBP1, STYXL1, UMPS, DCPS, MPL, HMGA2, TBX6, RB1, GPAA1, CCNF, SREBF2, FANCB, RAD51, SYT3, MAPK1, ITGA6, SUCLG2, NHERF1, RIPK1, ITSN1, RASA2, IFT54, PPARG, PLCG2, PIK3R5, SLC9A7, DHDDS, EIF4ENIF1, KLHL7, HYOU1, PSMF1, POLR1C, TCF3, BCL2, SPACA1, SMURF2, KIAA0753, TNFAIP3, ACADVL, GNPAT, ATP8B1, DGKZ, PPP3CC, MAPRE2, SLC6A4, TSEN2, SUSD2, FIS1, BCOR, SLC2A4, TGFB3, ARHGAP21, RIN2, MYO1G, SMARCC2, NOS3, PPP3CA, PHACTR4, DMRTA2, C1R, TRIB3, FIP1L1, CCNB1, PSMA2, ELN, CNOT1, RFWD3, PIAS1, AVPR1A, BRIP1, MYSM1, RAP1A, MTMR4, COL11A1, YWHAG, PRKAG2, RASSF2, PHLDB2, RAB27A, RYK, SKIC8, PLAU, ARL8B, CRBN, RPS18, ABCC6, SLC4A1, PLEK, MAP1B, PREX1, RP9, RAF1, BDNF, RNF113A, HTRA1, MAPK3, OVOL2, CYP26B1, PDK4, OR11G2, TPCN1, ACBD6, FCHSD2, DDX6, CDC25B, CACNA1H, IER3IP1, CLMN, STAR, SLC30A3, FRMD4A, NEFH, PHGDH, ESPN, GALK1, TBK1, DHCR24, BIRC6, ETHE1, GRN, CHST3, PTK7, CACNA1E, ADAMTSL3, BMP7, LRRN3, TNFRSF14, ALDH3A2, SPG7, RPS21, SLC12A6, RELB, G6PC3, RAB5C, RAB5A, GPR173, MPO, CD40, COL6A1, SPAG16, MMP2, LRP8, DNAJA3, PSMD6, CAMK2D, KRAS, CASP8, SERPINH1, TFRC, EIF2AK3, PTPN1, CBFB, SF3A2, GPR63, MBTPS1, RAC2, PRKCG, DYRK1A, NSDHL, TSC1, CD80, TRPM4, PSMB2, SREBF1, SPHK1, NAGLU, TRAPPC4, LUC7L, NXN, ZFP36L1, ANK1, CBL, RALA, SRC, NLK, SHANK3, CUEDC2, TPM1, USF1, CAT, CTBP1, RFX5, SRPK1, PRTN3, VIM, MAD1L1, PIGW, SOD1, SEMA4A, PRPF3, TSEN54, PDGFB, PSMB3, PNKD, LRRC8C, FLT4, FANCM, CLEC1B, UBE2M, AXIN2, JAM2, NBEAL2, CILP, PPP1R9A, CTSF, ING4, NR1D1, TMF1, GFI1B, CD34, MAP2K5, USH2A, PSMA5, RAD51C, BMPR2, ACTN2, NSUN5, DOCK6, PFKFB3, TRIM56, TPD52, SYT7, FAT4, PACS2, RPS7, SDCCAG8, RPS27A, DYNC1LI1, SPAG4, CYP17A1, BMP6, OR2L8, DOCK5, TIMM22, HDAC4, TBX15, PTN, TOP1, LMX1B, NDUFS4, AZU1, PLCB4, COQ9, BCAN, IFT80, TGIF1, RRAS2, OCIAD1, RAB13, BTG1, BTBD6, ARHGAP12, RHAG, ARMC1, ADIPOR1, RBX1, PNPO, TRPS1, ACSL5, PLN, NEFL, RPL26, VPS11, PGM1, CHD8, CALR, DOK4, ROCK1, HBA2, MAP3K7, NECAP2, TNFRSF10B, RNF185, FANCL, GAS2L2, ATXN1, HMBS, CNOT2, TSEN34, NRIP1, SLC44A4, PIK3R1, ZBTB16, STAT4, PRKACA, PSMB5, TMTC3, UBE3A, MRPL33, HADHA, MTM1, SNX3, PIGY, TFDP1, RDX, SFRP1, SLC8A1, SHMT1, ZNHIT3, FADD

Column: 12920_2022_1306_MOESM3_ESM.xlsx-GO_gene_sets_used_in_the_GSEA-Unnamed_259
Caption: Additional file 3. GO and KEGG gene sets used in the GSEA
Genes (399): PEX11G, PTPN6, NSFL1C, TP53BP1, SEMA6A, PER1, NXN, SERPINB7, KIAA0753, PGM2, HIP1R, NR1D1, PLEKHO1, DVL3, SLC8A3, S100A10, MYH11, TCOF1, PTN, SIX3, GALC, DEGS1, ACTL6B, SPTBN4, SEMA6D, EIF5A2, UCN, HDAC9, B3GALT6, TGDS, CSPP1, PPP2CA, GATA5, SUCLA2, FAM20C, GNG2, SENP7, RASGRF1, MTSS1, SLA2, STS, TPCN1, RPS3, PIK3R2, TGFB1, FAH, EP300, NCK2, UBL5, TNKS, BAG3, FIBCD1, CPLX1, XPC, CCBE1, PML, RB1, CALM3, MTHFR, TFRC, CEP135, PHF6, PLTP, PSMA1, SLC16A2, ABHD5, MND1, DNAJC19, MTRF1, CORO1A, PSMA3, NIPBL, PSMB9, FGFRL1, CDK6, SIAH1, BAD, HLA-DPB1, LDB1, CNOT1, IRS2, GBA1, SLC38A2, CYP17A1, PRICKLE1, PPM1F, WDR1, TNFRSF4, DES, GBF1, WDR19, NUP188, INTS1, FBLN1, RPL6, CEP290, TEAD2, CAV3, ATP1A1, ACSL5, TERF1, FAM3A, GPAM, FANCG, DOCK10, DYSF, WDR70, ERCC2, BAZ1B, RPUSD4, CD40LG, FGFR3, RPS7, RNF26, SELE, MAD2L1BP, SRPK2, EXOC1, THAP7, SEMA3F, MPI, CYP26B1, NLRP3, RPS29, PLOD1, RAB3A, PPT1, OXTR, RBM15, PNOC, KLF13, PRKG1, ADAM19, YWHAE, MTMR9, TRAF6, COL8A2, ABCD4, TRIM37, COQ2, TNFRSF1B, RBM22, TNF, PPFIA3, DHRS3, PDPK1, HLA-DRB1, BCOR, CD96, DHX16, SHH, TBCCD1, MTMR2, FGF18, BBS7, TRIM39, MGAM, SOAT2, ALS2, FCRL5, RIOK3, SCN3A, NFIX, MNS1, HRAS, PTPN2, RAC1, PDCD5, FAT4, DGUOK, ZBTB16, OR11H4, SLC2A5, SPOCK2, RAC3, GAD1, DYNC2H1, C19orf12, PSMF1, TCF12, RASAL1, RAB27A, TNFSF9, XBP1, UCHL1, CACNA1D, DGKE, ITIH5, NADSYN1, FARS2, TGIF1, MKKS, ROM1, MTX2, SPTBN1, TSC2, RET, CASP8AP2, DYRK3, RAB23, ETV6, VASP, SEMA3B, NRAS, SYP, EDF1, RASA2, TMTC3, CRLF1, RBBP8, PRKCA, POLD4, PPP3R1, ABCD3, SCP2, VDR, SOX4, SLC22A11, WNK2, CCL21, PPIB, ZFP36L2, ALX3, RHOT2, CDC25C, SLC30A4, POF1B, RPL26, BCKDHA, JMJD1C, PSMB4, TTC19, BRCA2, ISG20L2, TERT, MYO9A, TPM2, CD1D, EIF4H, MYOT, DHDDS, PSMB6, TFDP2, ATP6AP1, GPR137, TAS2R5, ZP3, RAB9B, RPS23, NUMA1, SLC28A1, AHDC1, LMBR1L, RARB, MGST3, RPL35A, ATIC, CAV1, MAPK3, KIF14, RELA, BCAR3, TWIST1, MRAP, GUSB, RBM8A, MYH3, DKK1, BMP6, ATP6V1G2, SOS2, LRP8, RPS19, FBLIM1, SHMT2, RNF4, TRIM68, KCNAB2, APP, RAF1, PSEN1, OTX2, ATAD3A, POLE4, RFT1, SLC7A3, PINK1, CCT6A, WWOX, BMPR2, NPC1, MAP4K4, SOX10, PKD2, CDK5R1, PROS1, CHD1, BRIP1, CREG1, LCMT1, S100A12, TNFRSF10A, PEX12, TRIO, RNF146, BBS4, AP2S1, CD86, PVR, SNCA, CCDC28B, PRPF8, LEMD3, FXR1, PLCG2, SOS1, CACNB3, ANGPTL4, RHEB, PSMB3, STAT3, CTRC, CCNA2, EBF3, IARS2, POLG, PHF21A, SOX13, STAT5A, POGZ, PLSCR3, SLAMF8, MIXL1, IL33, RIPK2, BECN1, EIF2B4, KCNJ1, YARS2, PRKX, OR2AK2, LMNA, ACADSB, HBB, SOCS3, DST, ST3GAL3, UBL4A, SDC2, EOMES, SSTR3, TNFSF15, NF1, CDS2, FANCM, STX11, TRAT1, MS4A2, SKI, TSPAN7, MAPK8, ATP6V0A2, PANK2, NDUFS3, LFNG, SRF, GPT2, TUBGCP2, UBE3B, FOXC1, HIBCH, SPG21, PFKFB4, ARHGAP23, PLAUR, PRPF31, AJAP1, BBS2, PSMA6, PHOX2B, MAPK8IP1, PDE6G, NPFF, FADD, SPTA1, ROCK1, FSCN1, STIM2, GJA10, SFRP2, TRPV6, ATP6V0D1, TGFBI, HEG1, NPR2, POLR1D, MYH9, SETBP1, SLC25A4

Column: 12920_2022_1306_MOESM3_ESM.xlsx-GO_gene_sets_used_in_the_GSEA-Unnamed_260
Caption: Additional file 3. GO and KEGG gene sets used in the GSEA
Genes (391): PRNP, ITGB4, TERF2, SON, GPR101, RHAG, SRC, CNTNAP4, GAD1, NUP153, ITM2B, KLF11, BAK1, KLHL13, CALD1, DLG3, MMAB, SLC38A2, KCNAB2, SH3GL2, SLC30A3, CANT1, RIPK2, WWOX, NOL3, LIPE, SELL, SLC12A2, L3MBTL3, TP53BP1, SLC40A1, PHOX2B, GJB1, ERCC1, THBS1, DDIT4, RSAD2, RNF8, PLXNA3, TP53, SEMA5A, PLCG1, RELB, TERT, HORMAD1, PROC, PSAT1, SOD1, MRPL47, UPB1, GPAA1, PRM3, NCOA5, ESPL1, BRAF, SMPD3, NEK9, WASL, RIN2, PAK6, AGXT, PTPN13, SHOX2, MERTK, MAP2K1, COG7, SMAD4, ALS2, HESX1, FBXO7, TBK1, CBLB, ODAD4, ATP6V0A1, POMC, CXCL12, FXYD1, MECR, CD3E, RAB11B, CD63, RLBP1, CDKN2C, NDUFS1, SLC5A6, TPM3, SPP1, ACVR1, BCAS3, DSG1, STAT5B, VAMP3, BCL2, ADAM15, OR5AU1, TOR1A, TASP1, CCBE1, ATXN2, ENPP3, CXCR4, FBXW11, IFT80, ARHGEF10, SNAP23, ISYNA1, RGPD2, PUS7, TNFRSF18, FOXQ1, RAD51C, RBL1, PPP4R1, EVC2, METRN, KIFC2, SMARCA4, BMP7, SCN9A, MAG, CACNA2D3, SHARPIN, THRA, SPIRE2, PHB1, USP36, ELOVL1, PRKCQ, PHF1, SLMAP, CCL23, TTK, NAB2, FGFRL1, FKBP6, BARD1, CD40LG, BAZ1B, SEMA5B, METTL5, BCKDHB, ATP7A, SLC3A1, ACE2, UBQLN4, ADSL, TMTC3, ADAMTS10, PIGL, CHUK, SNX14, CCL19, MYOT, ABCD4, SLC25A1, PKP1, AQP10, PPP2R3C, ACP2, TSR1, SLC9A1, BANF1, DOC2B, BCOR, ELL, MAB21L2, MMP2, CDKL5, MAPK1, PFAS, LMAN1, EBP, MAPT, CD84, OR2L3, FANCL, HCN3, FEZ1, STRN, SPTBN2, MRPS23, NCF1, HSPD1, ZC3H12A, PSMA7, CNDP2, ELL3, SIAH2, C1GALT1, SLC13A5, PPP1R9A, YME1L1, PSMB7, SYNGR1, ZDHHC11, SETD3, P2RX1, TRIM39, RPS20, DGKD, TWIST1, TALDO1, C12orf43, SPRY2, YEATS4, CA2, PDSS2, NEK4, GGH, LAPTM5, RAC2, FOXE3, RIOK3, ZFP36L1, RSPO3, G6PC3, CLIP1, SF1, LAS1L, DPM1, CABP5, ARL6IP6, EXTL3, CAMK2B, FANCA, RAF1, RAC3, PIGN, CFHR1, PSMB4, SNIP1, VIL1, PLAC8, MPL, TRIP12, AURKA, LMNB1, GGPS1, RSPRY1, FAS, TGFB3, CD59, NEK1, ATG5, CHD8, RAC1, CUL4A, TLK1, RNASEL, CD1E, ARHGEF7, SETD1A, RREB1, HIVEP3, PLOD1, ATP6V0A2, ADAM9, TRIM62, COX5A, PTPN6, KIDINS220, RPL7A, TRIM34, NFIX, ST7L, TMEM106B, RBPJ, CFLAR, SOX13, DDR1, PICALM, ARID2, GNA14, OXCT2, HERC1, BAG5, SSTR2, MTM1, PPARG, SOCS5, HIRA, F8A1, STAG2, SEMA4A, PLA2G4A, FKBP14, SLC25A22, TRPM2, MICAL2, BIRC3, TGFBR1, BLTP1, UBA52, TCF15, PHKG2, LRP5, MPV17, ALDH6A1, ETNK2, ZC3HAV1, DIAPH1, KCNK5, C1S, TBL1X, TNFRSF12A, PECAM1, SFMBT2, PLN, PSMB5, MAPK8, CEACAM1, PRKACA, EEF1A2, PLSCR3, TRAPPC4, CBL, SLC35C1, SIL1, CCND2, NF2, BCL11B, PLA2G6, PRKCA, EGFL7, ETFA, NDRG1, DDX6, TMEM38B, MARK4, SLC35B4, CAV3, SPAST, DYSF, PPP2R1A, RAB3GAP1, GTF2E2, MTMR1, RARG, RHBDD2, RAB27B, SPHK2, ROCK1, SDHC, SEMA3E, MCTP2, MYO9A, CEP57, SLC10A2, CAV1, FAT4, DIRAS3, APH1A, SEC24C, SAA1, RPS24, NGLY1, CASP2, FIBP, SS18L2, PABPN1, SCD, DHTKD1, PSMA4, CORO2A, TRH, BCR, AJAP1, ARFGAP1, RGS2, ARHGEF6, GNG12, SMPD1, MMP23B, ARL3, NF1, PRMT6, GLDC, VEGFA, STAR, ZBTB24, IFNGR1, ABCB11, CREBBP, DOCK6, CDC42, ZFP36, POLA1, COLQ, ITGA2B, ECE1, YES1

Column: 12920_2022_1306_MOESM3_ESM.xlsx-GO_gene_sets_used_in_the_GSEA-Unnamed_261
Caption: Additional file 3. GO and KEGG gene sets used in the GSEA
Genes (392): GCC2, RBM4, BBS4, GCM1, MKKS, LGI2, PKP2, HMGA2, FOXE3, RIOK1, BGLAP, DSEL, AURKA, ADAM17, PIGS, SPTA1, RPS25, SP1, DGKE, PRKCZ, SLC30A10, UBL4A, KCNJ10, GHRL, PLP1, ERCC3, STAG2, TGDS, SLC11A1, PTPN22, UCN, DOCK6, SLC3A2, PIGO, PPP1R9A, MAP3K14, NCF1, SCARB1, SEMA4A, KLRC4, VEGFB, TERT, KLF5, ACVR1, ERGIC1, TLR4, BBS2, USP27X, CACNG8, TAS1R3, GJB1, SRD5A1, RAB5C, PSAT1, LEF1, SMARCA4, SRC, ATP6V1D, MRAP, PSEN1, TFAP2A, TNIK, FBXL17, UBE2M, DYRK4, PLXNA3, CD4, NAPG, LRSAM1, RET, APOL1, PTPN13, PRRG1, BAG3, SKI, ZC3H15, PROS1, SEC24C, ZNF622, PACS2, USP44, GABRB3, CCL21, PTPRC, FARS2, CCL19, ARL13B, TBX20, SNIP1, CCL2, PICALM, HEXB, STAT6, CFLAR, TRIM25, DHCR24, TMSB4Y, TRIT1, RPS21, TRIB3, ABCB11, PIK3CB, RAB11B, JAK2, ADCK1, AACS, MRPS33, THOC1, SEMA3B, CASP3, METTL5, LRFN3, BAK1, CD34, RANBP17, HIRA, OTX2, SHC3, RPL15, MPO, MAPK8, TBC1D3, SREBF1, PEX16, TWSG1, MIB1, CKAP5, KYNU, TSC1, CLEC7A, PNKP, RABEP1, SRP68, PRKDC, PTPRF, PSMD10, GPR35, FLNB, MLH1, ZNF462, TTN, GNA14, ZBTB16, CEP55, ELOVL4, FCHSD1, ATRX, PPP1R9B, CHD7, TSGA10, PSMA1, CUL4A, AHNAK, TALDO1, GPHRA, SIRT7, COG6, RRAS, SMARCD2, ATP6V1A, SMOC1, NDUFV1, PSMB6, FADD, ZC3H12A, ELMO2, STAT3, BCL10, UBASH3A, PSMA5, FANCB, BRIP1, HSD17B12, DTNA, APOBEC3G, NAGS, PANK4, RNASEH2A, NCOA1, ZFYVE26, CNOT1, UBE3B, OR2T33, POLR1D, SUCLG1, PLOD3, B2M, CD40, FRG1, IL18RAP, NF1, TWIST1, SAA1, PGLYRP1, CCBE1, TPM4, SIGIRR, PCCA, PRNP, CDK5R2, PIK3R1, PRKAR2B, PSMB1, CACHD1, ZMPSTE24, CASK, FANCE, TBK1, TRAF6, MAPK1, ADAM23, HMGCL, PHF6, DUOX1, CACNA2D4, C2, TOMM22, SMYD3, HDAC4, SEMA3E, PORCN, RALA, EFEMP2, RBL2, FBXO31, ZC3H8, DPM1, SORL1, BBS1, PSMB8, XRN1, CTBP1, BAX, RAD17, FAM53B, ARL8B, MTG1, WDR12, RBM8A, KHSRP, TRPC7, PPARA, RARG, RAD23B, SUPT4H1, MAPK3, ATP6AP1, SNCA, PHIP, LITAF, TLR1, SPTBN4, S100A8, CAV1, CBFA2T3, P2RX3, SEMA4C, ATPAF2, KLHL7, PAX8, ARHGAP22, STUB1, NUMA1, ARX, PDGFA, TPR, MRPS22, BSN, FBXW7, PGK1, TGFB1, PPP1CB, NGLY1, DNAJC19, CRLF1, NFKB2, CAD, CDKN1C, SELP, DNAJB13, CLSTN3, CAT, RIF1, BIN1, AGPAT2, PPP5C, RAD1, SLC7A7, RPS3, RNASEH1, CD44, TBCD, SSTR3, DOC2A, EDF1, RARRES2, RNF6, MYO9A, HYLS1, NCOA5, PEX11A, RBM15, ACTB, RBM11, ADAR, PGM1, ROCK2, TCOF1, CREB3L1, RAC2, CBLB, IFT140, PIGY, STX16, BAZ1B, PRKAA1, PLA2G4C, GNE, LCOR, PSMB5, VIM, PINK1, NLN, USP9X, NIN, GPR101, GNG12, PIM1, POLA1, KMO, PFAS, BCL2L1, CD59, SIM1, YY1, AXL, SMPD1, IQGAP1, PSMA2, SOS2, DNAJC6, CALR, EGF, RAB33B, PLN, ARID1B, KNTC1, COL1A1, SYT12, HIC1, UBB, PRDX1, IDH3B, CUL3, FIP1L1, PPEF1, SETDB2, MCTP2, FBN2, SLC12A2, SHOC2, COG4, PITX2, MED28, ABCC9, WDR48, STK11, TRIM8, PRPS1, DPP9, UROS, CXCL11, OR7G2, RNF122, SLC25A12, CD47, RBKS, CACNA1I, XPA, SLC8A1, ITGB1BP1, IQCB1, CNBP, SLC61A1, TGFBR2, PLA2G2A, NLGN3, HYCC1, PDE4B, ZAP70, PHACTR4, RNF34

Column: 12920_2022_1306_MOESM3_ESM.xlsx-GO_gene_sets_used_in_the_GSEA-Unnamed_262
Caption: Additional file 3. GO and KEGG gene sets used in the GSEA
Genes (387): BAD, BCL2, PHLDB2, BCL11B, VPS35, SLC25A27, BBS7, NOX4, PRPF8, CNP, JAG1, TRPV1, CRLF1, CYBB, NKAP, PTPRC, COLQ, BIN2, TOR1A, PI4K2B, ADNP, ARHGEF2, ITGA10, SMO, PRRT2, BCOR, EMD, GNS, TBCD, MYO1E, NEU1, FAT4, RAD9A, RAD54L, FBLN1, PPP1R9B, PRKCE, CCL3, XYLT2, PSMB6, PSMA3, BBS4, SPSB3, CFAP418, TSEN54, PKIB, SPTLC2, PIK3R1, RAF1, BIN3, HYAL2, TMEM107, PTPN11, SERPINF1, YWHAB, SQLE, PPARG, PRPS1, HDAC3, SEMA6D, SLC2A1, RAD51C, IRS4, CNOT1, NF1, HYLS1, SMAD4, NUF2, TFAP2A, PDGFB, CLIP1, STX1A, OGT, TMEFF1, ADAM21, CBLB, SUPT5H, LAMB3, TNFRSF12A, IDUA, MAP1LC3A, TNFRSF18, HGS, BRAF, BRAP, PDE6D, MAP2K2, PGM3, TWIST1, PNMT, RAB11B, OPA1, SOCS5, CD81, PIR, CCND1, DUSP21, KCNJ10, PICALM, CXCL12, ZNF81, BECN1, TIAM1, PALMD, SAMHD1, KLHL7, USP47, TUBA8, CDH1, DHX32, CAD, CALB1, CSDE1, TTK, SLC4A5, VGF, CDKL5, ACTG2, PLA2G10, CHD7, IER3IP1, IL21, THBS3, BLK, F8, VPS53, TGFBR2, ADAM15, SELPLG, RPS6KA3, TBK1, LMNA, TF, KCNN4, LMNB1, PI3, GAL3ST3, TRIM44, PEX19, ARX, RELA, TMEM67, PRRG2, NOLC1, KLK7, TTC7A, COG6, IL33, PSMB7, SCNN1A, FERRY3, CALR, SOD2, KIAA0319, SFXN1, LYST, BID, PRKCG, MAPK3, MCCC2, HUWE1, STAR, RPS23, CD177, TLR2, NPC1, CD5, MFN2, RNASEL, PFKFB2, PLXDC1, TLR9, SNCA, S100A9, PHIP, GTF2I, SENP2, PML, WDR75, PRKDC, SAR1A, BNIP1, IFT140, VAMP3, PRKG1, VRK1, OFD1, RPL26, IL12A, BIRC3, NGLY1, FRMPD4, PTGS2, MARCO, RILP, DISP1, VPS13B, LGR6, COX15, STIL, PSMA6, NMI, INSR, NAPA, PARD3, PIK3CD, PPARD, NUP88, MTHFD2L, PLA2G4A, RAP1A, SMARCA4, PSMB9, JUP, IARS2, CAMK2D, PDXP, AKR1C3, PRKRA, ROM1, TRIP11, GMPPB, GGH, LOXL3, PAX2, FANCL, EZH2, C3, NEK1, BCS1L, PEX3, SETDB1, USP35, PLTP, BMP2, CHRNA9, RPS3, ACTN4, DYNLT1, PSTPIP1, RPL35A, ROCK1, PTK7, SLC4A4, VAMP2, BSG, CACNA1H, PANK2, SLC18A2, BCL10, RFX5, PLK1, DIP2B, BAZ1B, HYCC1, VAV1, NDFIP1, RIN1, SCARB1, PCBD1, PDE4D, ECM1, BMP7, LFNG, COIL, THOC5, UBC, SMARCD3, CCDC62, TSPAN7, PRKAA1, PROK2, RPL23A, PIGO, ABCE1, PSMB2, MIXL1, PRR7, RCBTB1, DSP, PPP3CA, TMOD1, MAPK4, SLC1A4, PSMD6, PLOD3, PLD1, ZXDA, VGLL4, SLC39A13, PTPRN, SLC25A22, EIF2AK2, DPM2, SPRY2, TFAP4, CAV3, RAB11A, SEC63, RBPJ, GMFG, TESK1, CDKL3, SMURF1, PTK2, MRPL19, TALDO1, GAN, SLK, CEP290, SFRP1, HERPUD1, TNFSF4, PSMA2, AUTS2, BNC1, HYAL3, RAB3A, SRD5A2, KLRC4, OR7G3, CACNA2D2, CHEK2, RAC1, METRN, KCNK5, CCND3, MANBA, PRKAG1, PTPRZ1, ADAMTSL2, HAO2, ERLIN2, OVOL2, PLEKHF1, FKRP, ESAM, PLCG1, NEK10, SLC4A1, SLCO2A1, YTHDC1, EXOC4, UCP2, RAD51, SRGN, ITCH, PRTN3, SMARCE1, CD79B, CACNG6, IQGAP1, MCM2, GJB1, PIGY, FOXP1, SGCB, P2RX4, MTA1, HIP1R, MICAL1, LRP6, CSNK2B, STXBP3, RARG, RREB1, RSPRY1, EDEM1, BSCL2, STK11, IMPACT, PINK1, FKBP14, ATP8B1, MKKS, SVIL, MRAP, OR2A25, SLC7A1, RPS26, AFF4, COL9A1, DSC2, GATAD2B, ZBTB16, ATP6AP1, BTRC
